Paper: PMC153461
Gene lists read by software from the paper's tables and supplementary files (Rummagene). Names were converted to human gene symbols, whatever the organism studied; row order is not kept.

Column: gb-2003-4-3-r21.nxml--Symbol
Genes (8): LPCAT3, MSH3, CNN2, CENPF, UBE2B, UBE2N, YES1, MOG

Column: gb-2003-4-3-r21-s1.xls-annotation-name
Caption: × 111 samples and the annotation of the assayed genes are available as an **Excel file**  Additional data file 1Gene-expression data and the annotation of assayed genes  Click here for additional data file
Genes (278): MRPL3, CDC23, CLIC1, PSEN2, DCC, IK, SNRPB2, STK3, ARPC5, YES1, PFDN1, UBE2G2, MMP12, CALM3, DAB2, DYNLL1, VBP1, TKT, IL32, RBM6, PCSK7, HEBP2, TSG101, CTNND1, F3, CWC27, ITGAE, SLC26A3, NNMT, P4HB, F11R, SLC11A2, PXMP4, SULT1C4, CES2, TSC2, RPS13, TPMT, SNRPN, IMPA2, DDX11, RPL7, SCAF11, MLF2, HMGN1, SFN, CSE1L, ITPR3, RBAK, PDIA4, GYS1, MGAT1, TRIM16, BCL2, E2F3, NOB1, SSRP1, MDH2, RBBP7, CST4, TNC, CLIC3, FDFT1, ERAP1, SPTBN1, DEK, CPQ, NONO, ITGA2B, ANXA4, TNFAIP2, SAP18, MT1G, ATOX1, GRK6, CCT4, SRP54, SF3B3, SNRPD3, RGPD8, CLNS1A, SOD1, MMP2, NDUFV1, CCNL1, LPCAT3, TGFBI, PPP1R11, TFCP2L1, ZNF14, TRIP6, LDHB, NEBL, TIMM8B, TOMM20, FKBP4, KRT8, MMP10, USP7, DIAPH2, HDAC2, RECQL, PMM2, GPAA1, UBE2N, PRAME, NME7, BUB3, PIGC, DNAJC15, DMBT1, FH, HOOK2, CTSZ, GAPDH, ST14, PCCA, CLCA4, BGLAP, LSP1, RASAL1, DPP7, TPT1, TBCD, TNFRSF1B, HSD17B10, VNN1, TSPO, RASA1, TMBIM6, MMP9, AP1G2, IDS, ACADVL, ITLN1, PDE6A, LAMP2, IGF2R, ERCC3, ARHGDIB, KCNN4, NUP98, ECH1, HSPG2, FKBP1A, CST3, PDCD2, HES1, GPS1, ADAM9, PLPP2, COCH, TM7SF2, EIF2B3, FUT8, PEX5, HMGB2, RPS11, APEX2, KCNQ1, ACTB, RPL10, CYP51A1, IRF9, LMO4, RPS4Y1, SRD5A1, MRS2, CPS1, NME2, UCHL3, AUP1, VDAC3, CALM1, MAPK14, FUT3, ADAR, LGALS4, MCL1, BACE2, MALL, PRKCD, SCAND1, VAPB, GNB1L, DTYMK, CDKN1A, EZR, OAZ2, MOG, CCNF, STEAP1, NPM1, NDUFS8, EEF2, SRPX2, GALNT3, LAMP1, CLK3, LAMC2, UQCRFS1, SUCLG1, IGF2BP2, NCBP1, SPINK1, PKD1, TRAP1, FABP1, SRI, ELF4, XRCC1, PABPN1, UBE2M, HS2ST1, CDYL, AAMP, IFRD2, RPS17, DHX9, CENPF, JUN, PAIP1, PTPN12, SKIC2, C5orf15, ADGRB3, CALM2, CNN2, HUWE1, ULK1, LDHA, SULT1A3, DFFB, TRAPPC2, TUFT1, RPL6, APRT, SERF1A, PUS1, TBP, SOD3, JAG1, CRP, POLR3C, FGL2, RPS20, CTDSP1, UBE2B, HMGCL, NRF1, SEPTIN2, MBD2, SELENBP1, ARF4, DPM1, DNAJB1, UBD, GPX4, PSMD2, DRC4, IFNGR2, PPIC, RARRES2, PLCB4, GDF15, ERBB2, MSH3, CTNNBL1, PTEN, MMP7, NFYB, ARHGAP5, IRAK1, SERPINE1, COMT, ECE1, CLN5, FAM162A
